Paper: PMC3757670
Gene lists read by software from the paper's tables and supplementary files (Rummagene). Names were converted to human gene symbols, whatever the organism studied; row order is not kept.

Column: main.nxml--Gene_symbol
Caption: suggesting an extensive response to JS-K. Marked up-regulation of expression of JUN and ATF3 (**Table 2**)  Most significant alterations in gene expression after JS-K treatmentGenes most upregulatedIL8JUNTRIB1PRDM1MMP1MAFBFZD7EGR3FOSATF3FABP4MXD1KLF6EMP1FOXO3HMOX1C5AR1IER3PALLDCDKN1ATREM1ADFPFPR1GPR34TDO2CREB5CCL3PHLDA1CD86Genes most downregulatedACSM3FDFT1SCDSC4MOLINSIG1SNRPNACSS2GSTA4MARS2HMGCS1DPP7PTCD2POLR1BMYC
Genes (43): ACSM3, ACSS2, ATF3, C5AR1, CCL3, CD86, CDKN1A, CREB5, CXCL8, DPP7, EGR3, EMP1, FABP4, FDFT1, FOS, FOXO3, FPR1, FZD7, GPR34, GSTA4, HMGCS1, HMOX1, IER3, INSIG1, JUN, KLF6, MAFB, MARS2, MMP1, MSMO1, MXD1, MYC, PALLD, PHLDA1, PLIN2, POLR1B, PRDM1, PTCD2, SCD, SNRPN, TDO2, TREM1, TRIB1
